Paper: PMC7301448
Gene lists read by software from the paper's tables and supplementary files (Rummagene). Names were converted to human gene symbols, whatever the organism studied; row order is not kept.

Column: 13024_2020_Article_388.nxml--Gene_name
Caption: completely independent second cohort (17 DLB patients, 13 controls) to validate the results (cohort **2**)  Overlapping differentially expressed proteins between cohort 1 and 2VGFSCG2NPTX2NPTXRPDYNPCSK1N
Genes (6): NPTXR, PDYN, VGF, SCG2, PCSK1N, NPTX2

Column: 13024_2020_388_MOESM1_ESM.docx-0-Gene_name
Caption: In total, **1**  Additional file 1
Genes (34): HLA-DPB1, VWF, VWA1, PDCD1LG2, PDYN, SCG2, HLA-A, COL1A1, LRFN2, MFAP2, KRT18, S100A6, PAM, CHGB, SHISA7, CCN2, POSTN, RCSD1, HLA-DRB1, VGF, C5, TMEM259, PTPRN, MANEAL, ECM1, PKDCC, CRYBG3, C1QTNF4, PCOLCE2, NPTXR, CSF2RA, NPTX2, COMP, SCG3

Column: 13024_2020_388_MOESM1_ESM.docx-1-Gene_name
Caption: In total, **1**  Additional file 1
Genes (31): DPP3, BSG, CBLN4, SPON2, TGFB2, LTF, PTPRN2, DLK2, EFNB3, ARHGDIA, AQP4, MSTN, MAN1B1, PCSK2, SVEP1, TNFRSF19, PCSK1N, HLA-DRB1, REG3A, EMILIN1, PRSS2, COL1A2, KLK11, EGFLAM, TMEM132B, PLXNC1, OBP2A, SPACA3, MAN2B2, RGN, UBE2D2

Column: 13024_2020_388_MOESM1_ESM.docx-2-Gene_name
Caption: In total, **1**  Additional file 1
Genes (36): FCGBP, YWHAZ, CBR1, PFN2, BIN2, PDYN, TXNL1, NPTXR, APOA1, SERPINA3, RNH1, ORM1, AAMDC, RARRES2, YWHAB, SERPINA4, UCHL1, SCG2, YWHAG, SF3A1, TM9SF3, TPM1, LAMA3, IGFBP3, PGAM1, NPTX2, SMOC1, SEMA5A, ARHGDIA, LDHB, LHPP, VGF, FABP3, LDHA, YWHAE, MIF

Column: 13024_2020_388_MOESM1_ESM.docx-3-Gene_name
Caption: In total, **1**  Additional file 1
Genes (34): PCSK1N, SERPINB9, FABP7, PPIA, ABI3BP, CCT7, ELFN1, PRKAR1A, HABP2, LINGO3, TF, SVEP1, SERPINA1, CD83, PEPD, PSMD7, B3GNT8, KNG1, SST, SERPINC1, FABP5, CALM3, TFPI, DEFA1, MAPK14, BMP1, PGK1, NPTX1, SORCS1, HLA-C, PDXP, PTPRK, GLOD4, CFHR2

Column: 13024_2020_388_MOESM1_ESM.docx-4-Gene_name
Caption: In total, **1**  Additional file 1
Genes (20): GDI1, MAP1LC3B, BNC2, GPI, GNAI2, APMAP, PLXNA1, C4B, AOC3, NRXN1, KLK7, SPRN, SEMA3A, ASGR2, DSC1, ADD2, YWHAQ, MAT2B, AK1, CNTNAP3
